Paper: PMC2682493
Source: Rummagene, which extracts columns of genes from supplementary tables. Genes are given as human symbols even where the study used another organism, and not in the table's order.

Column: v1.xml-Table_2-Nearest_gene_s
Genes (11): ABCA1, APOB, CETP, GALNT2, GCKR, HMGCR, LDLR, LIPC, LPL, PCSK9, TRIB1

Column: v1.xml-Table_4-Unnamed_3
Genes (5): ABCA1, CETP, GALNT2, LIPC, LPL
